Paper: PMC10770301
Gene lists read by software from the paper's tables and supplementary files (Rummagene). Names were converted to human gene symbols, whatever the organism studied; row order is not kept.

Column: v319.xml-TABLE_E1-Gene
Genes (11): TNF, ACTB, OAS1, IL2, IFI44L, CXCL8, RSAD2, IFNG, ISG15, IL1B, TNFAIP3
